Gene lists read by software from the paper's tables and supplementary files (Rummagene). Names were converted to human gene symbols, whatever the organism studied; row order is not kept.

Genes (798): AADACL2, AASS, ABCA7, ABCB1, ABCC6, ABHD12B, ABHD3, ACADVL, ACE, ACER1, ACKR1, ACOX2, ACTA1, ADAMTS3, ADD2, ADGRA1, ADGRB1, ADGRG6, ADGRL4, ADH4, ADK, ADRA2A, ADSS1, AGR2, AHSP, AK7, AK8, AKAP11, AKAP19, AKR1B10, AKR1C1, AKR1C2, ALAS2, ALDH1A1, ALDH8A1, ANK1, ANKRD30A, ANKRD52, ANKRD6, ANKRD9, ANKS4B, APBA2, APBA3, APOC1, APOC2, APOE, AQP7, AQP9, ARHGAP21, ARHGAP27, ARHGAP6, ARHGEF1, ARL13B, ARMCX1, ARMCX2, ARTN, ASGR2, ATCAY, ATP1B2, ATP1B4, ATP6V0A4, ATP9A, AZU1, B3GNT7, B4GALNT3, BAALC, BAIAP3, BCO2, BEND4, BEND7, BEST2, BEX1, BEX2, BEX5, BLNK, BLVRB, BMP3, BSN, BTNL8, C11orf71, C14orf39, C18orf32, C1QTNF12, C1orf21, C3AR1, C3orf52, C4A, C8A, CA1, CA2, CA5A, CABP5, CACFD1, CACNA2D3, CACNG1, CALN1, CAMP, CATSPER3, CCDC158, CCDC88B, CCDC89, CCND1, CCNE1, CCS, CD14, CD151, CD33, CD36, CD40LG, CD47, CD63, CD99, CDC123, CDC14B, CDC42BPA, CDH1, CDH12, CDH16, CDH17, CDK5RAP3, CDKN1C, CEACAM3, CEBPD, CEL, CENPM, CENPV, CEP15, CFAP119, CFAP161, CFAP299, CFAP410, CFAP46, CFP, CHKB, CHMP4C, CHRDL1, CIMIP1, CITED2, CLC, CLDN10, CLDN20, CLGN, CLRN3, CLU, CNGA3, CNRIP1, CNST, CNTN6, COL18A1, COL23A1, COL5A1, COL9A2, COL9A3, COPE, COX6A1, CPB1, CPNE5, CPT1B, CRHBP, CST2, CSTA, CTAG1A, CTAG1B, CTAG2, CTNND1, CTSA, CTSC, CTSG, CTTN, CXXC5, CXorf65, CYP27C1, CYP2J2, CYYR1, DAD1, DAZ1, DAZ2, DAZ4, DBI, DCANP1, DCD, DEFB118, DEFB125, DENND4B, DENND6B, DLK1, DLK2, DMGDH, DMP1, DNTT, DOT1L, DPPA4, DPPA5, DRD1, DSE, DSG2, DSPP, DUOX1, DUOX2, DYNLT5, EEF1A1, EGR3, EHBP1L1, EHD1, ELANE, ELMO3, ELOVL7, EMCN, ENGASE, ENKD1, ENPP4, EOMES, EPB41L3, EPB42, EPPK1, EPX, EREG, ESYT2, ETV4, EYA2, F2R, FAM133A, FAM13C, FAM169A, FAM171A1, FAM178B, FAM209B, FAM241B, FAM3A, FAM47A, FAM47C, FAM50A, FASTK, FBXO21, FBXO42, FCER1A, FCRL5, FDCSP, FGD5, FGF10, FGF16, FGF4, FGFR3, FGR, FHL2, FITM1, FJX1, FLACC1, FLG2, FNBP1L, FOXA2, FOXA3, FOXO1, FREM1, FRMD6, FRMD7, FSTL1, FTHL17, FUCA2, FUT4, FXYD6, GAD1, GAK, GAS2L1, GATA1, GATA2, GATA3, GATA6, GBX2, GCM1, GDI1, GIPR, GJB6, GLIS3, GLOD4, GLT1D1, GMPR, GNAI1, GNG8, GNLY, GOLM1, GPIHBP1, GPN3, GPR174, GPRASP1, GPRASP2, GPRIN2, GRAP2, GRB10, GRPR, GRTP1, GSDMB, GSTT1, GZMH, H1-0, H1-5, H2BC13, H2BC5, H3C4, HACD4, HAL, HAT1, HBA1, HBA2, HBB, HBD, HBG1, HBG2, HBM, HBQ1, HCRTR1, HDAC7, HDC, HEG1, HES6, HEXIM1, HFM1, HLF, HMGA2, HNRNPLL, HOOK1, HOPX, HYAL1, IFI44, IFNA1, IFNA5, IFNA6, IFNA8, IGSF10, IGSF11, IGSF6, IL12RB2, IL15, IL1RAP, IL2, IL2RB, IL3, INA, INCENP, INPP4B, INPP5E, INSRR, IPMK, IPO13, IQSEC3, IRF3, IRF7, IRF8, ISL2, ISLR2, ITGA2B, ITGAX, JAKMIP2, JAM2, KCNE2, KCNE5, KCNH2, KCNN2, KEL, KHDC4, KIAA1210, KIF17, KIF2B, KIF4A, KIR3DS1, KIRREL2, KLF1, KLF5, KLHL3, KLHL32, KRT12, KRT14, KRT19, KRT27, KRT33A, KRTAP4-11, KRTCAP3, L1CAM, LAG3, LAMP2, LAMTOR4, LAT, LCN2, LDB1, LDOC1, LEMD1, LGR5, LGR6, LILRA4, LIMCH1, LMAN1L, LMBR1L, LMO3, LPXN, LRBA, LRCH2, LRP6, LRRC27, LRRN1, LTB4R2, LTBP1, LTF, LUC7L, LYZ, MAB21L1, MAG, MAGEA10, MAGEA12, MAL, MAMDC2, MAMDC4, MANSC1, MAP7D2, MAPK8IP1, MARCHF11, MARVELD2, MBL2, MCTP1, MECOM, MEF2A, MFAP2, MGST1, MICAL2, MICOS13, MICU3, MIER2, MLF1, MLLT3, MMP1, MMP13, MMP20, MNDA, MOB1A, MORC3, MPDZ, MPEG1, MPO, MPPED2, MRAP2, MRPL18, MRPL27, MS4A3, MSN, MSS51, MT4, MTNR1B, MTTP, MUC1, MYBL2, MYCT1, MYF5, MYH10, MYH2, MYH3, MYH4, MYH6, MYL4, MYOM1, NAA10, NAALAD2, NABP1, NAP1L2, NAP1L3, NCKAP5L, NECAB1, NEFH, NEK8, NEURL4, NFIA, NFIB, NFIX, NICOL1, NIT2, NKAIN2, NKX2-2, NLGN1, NLRP6, NMU, NNAT, NOG, NOSIP, NPEPL1, NPFF, NPPA, NPR3, NPW, NR4A2, NRIP1, NRROS, NRSN1, NSUN7, NUDCD1, NUDT11, NUDT5, NUP62CL, NXF3, ODAD2, OLFM4, OPN1SW, OPTN, OR2M4, OR5J2, OR5K1, OR8B2, OR8G1, ORMDL2, OSBPL5, OSR1, PALM3, PARP8, PBX1, PC, PCDH9, PCSK1, PCSK5, PDE4B, PDLIM1, PDZD2, PEAR1, PEX39, PF4, PFKP, PFN1, PFN2, PGAP4, PIERCE1, PIF1, PIK3R6, PILRB, PIP5K1B, PKD1L1, PKDCC, PKLR, PLAG1, PLCB4, PLCL2, PLOD2, PLP2, PLPP2, PLS3, PLSCR4, PLXDC2, PMFBP1, PMP22, PNMT, POU3F2, POU6F2, PPP1R14A, PPP1R3A, PPP4R2, PRB4, PRDM16, PRDX5, PRG2, PRIMA1, PROM1, PRTN3, PRXL2A, PSIP1, PSMB5, PTGER1, PTH2R, PTK2, PTPN6, PTPRM, PWWP3B, PYM1, QSOX1, RAB24, RAB4B, RABEP2, RADX, RAI2, RAP2C, RAPGEF2, RARRES1, RASGRP1, RASIP1, RASSF4, RBM6, RBP1, RBPMS, RBPMS2, RCBTB1, RECK, RECQL4, RELT, RETNLB, REX1BD, RGR, RGS18, RHAG, RHOB, RIN2, RIPOR3, RNASE2, RNASE3, RNASET2, RNF150, RNF182, RNF44, ROBO1, ROR1, RPTN, RS1, RSPO2, RXRG, RYR1, RYR3, S100A13, S100A9, SAA1, SAC3D1, SACK1D, SAFB2, SALL1, SALL2, SAMD4A, SAMHD1, SAT1, SCARA5, SCG5, SCGB1A1, SCGB2A1, SCO1, SCRN1, SEC14L2, SEC14L4, SEC31B, SELENBP1, SERPINB11, SERPINE2, SERPINI1, SESN3, SETBP1, SF3A2, SFI1, SGSH, SH2D2A, SH2D5, SH3BP4, SIN3B, SIRPG, SIRT7, SIT1, SIX4, SLAIN1, SLC10A4, SLC16A14, SLC22A1, SLC22A17, SLC22A2, SLC22A23, SLC25A27, SLC25A45, SLC26A1, SLC2A10, SLC37A3, SLC38A3, SLC4A2, SLC4A3, SLC5A4, SLC7A10, SLC8A3, SLCO6A1, SLITRK5, SMR3A, SNN, SNRPD3, SNX11, SNX31, SNX7, SOX4, SPAG17, SPATA46, SPOCK1, SPON2, SPP1, SPSB3, SPTSSB, SRP54, SST, SSTR4, ST14, ST6GALNAC1, STAT4, STEAP3, STX1B, SUCNR1, SUGP1, SUPT5H, SVOPL, SYNGR3, TAF1C, TAF3, TAFA2, TAOK3, TAS1R2, TAS2R8, TBCB, TBK1, TBX19, TBX20, TC2N, TCF21, TCIRG1, TECRL, TECTA, TF, TFAP2D, TFAP2E, TFB2M, TFR2, TGM2, THRB, THSD7A, TIAM2, TIGAR, TIMP4, TJP2, TLCD4, TMC1, TMC7, TMEM132B, TMEM163, TMEM200A, TMEM53, TMEM88, TMSB10, TNC, TNFRSF10B, TNFSF14, TNIK, TRIB2, TRIM38, TRMT112, TRMT13, TSBP1, TSHZ2, TSPYL1, TSPYL5, TSSK2, TST, TTC23L, TUBB2A, TUSC1, TYK2, TYRP1, UBASH3A, UBASH3B, UBL3, UBL5, UBXN10, UCK2, UCN, ULBP1, ULK1, UPK3B, UQCC3, UQCRC1, USP20, UTP20, VENTX, VIP, VMP1, VPS9D1, VWDE, WDR13, WNT11, WNT7B, WT1, WWC1, XCR1, XK, YBX2, ZBED2, ZBTB12, ZBTB16, ZBTB21, ZC3H12C, ZDHHC14, ZFC3H1, ZFP36, ZIM3, ZMIZ2, ZNF12, ZNF185, ZNF208, ZNF462, ZNF479, ZNF560, ZNF579, ZNF580, ZNF695, ZNF713, ZNF804A, ZNF804B, ZNRF4
Column: Table1.XLSX-TableS1-Unnamed_1; Table1.XLSX-TableS5-TableS5_Signature_Matrix_Composed_of_150_DEGs

Genes (199): ABCA7, ACOX2, ADD2, ADGRG6, ADGRL4, ADK, AGR2, AHSP, AKAP19, AKR1C1, ALAS2, ALDH8A1, ANK1, APBA2, APOC1, APOC2, ARMCX2, ATP9A, BEND4, BEST2, BEX1, BEX5, BLNK, C3AR1, C4A, CA1, CA2, CALN1, CD151, CD33, CD63, CD99, CDC123, CEL, CENPV, CFP, CHRDL1, CLC, CLGN, CLU, CNRIP1, COL23A1, COPE, COX6A1, CPNE5, CRHBP, CSTA, CTAG1A, CTAG1B, CTSA, CTSC, DAD1, DCANP1, DLK1, DNTT, DSE, ELANE, EMCN, EPB42, EPPK1, FCRL5, FDCSP, FGR, FUCA2, FUT4, GAS2L1, GATA3, GLOD4, GMPR, GNLY, GPR174, GRB10, GRTP1, GZMH, H3C4, HAT1, HBA1, HBA2, HBB, HBD, HBG1, HBQ1, HCRTR1, HLF, HMGA2, IGSF10, IL1RAP, IL2RB, IPMK, ITGAX, KCNH2, KEL, KIF4A, KLHL32, KRT19, KRTCAP3, LCN2, LILRA4, LIMCH1, LPXN, LRCH2, LTBP1, LYZ, MAB21L1, MAGEA12, MAMDC2, MAMDC4, MARCHF11, MECOM, MGST1, MICOS13, MICU3, MLLT3, MMP20, MORC3, MPO, MRPL18, MS4A3, MSN, MYCT1, MYF5, NABP1, NAP1L3, NECAB1, NIT2, NKAIN2, NMU, NPW, NRROS, NSUN7, NXF3, OR8B2, PARP8, PBX1, PCDH9, PDLIM1, PDZD2, PF4, PFKP, PFN1, PIP5K1B, PKLR, PLOD2, PLP2, PLS3, PLSCR4, PLXDC2, PPP1R14A, PRDX5, PRG2, PROM1, PRTN3, PTH2R, RASSF4, RBP1, RBPMS2, RCBTB1, RGR, RGS18, RHOB, RNASE3, RNASET2, ROBO1, SCG5, SELENBP1, SERPINB11, SETBP1, SGSH, SH3BP4, SIT1, SLC4A3, SLC5A4, SNRPD3, SPON2, SRP54, ST6GALNAC1, STAT4, STEAP3, SUCNR1, SVOPL, TAFA2, TCF21, TCIRG1, TIAM2, TIGAR, TLCD4, TMEM200A, TRMT112, TRMT13, UCK2, UCN, VIP, WT1, XK, ZBTB16, ZFC3H1, ZIM3, ZNF185, ZNF804A
Column: Table1.XLSX-TableS2-TableS2_Signature_Matrix_Composed_of_25_DEGs

Genes (351): AADACL2, ABCA7, ABHD3, ACOX2, ADD2, ADGRG6, ADGRL4, ADK, AGR2, AHSP, AKAP19, AKR1C1, AKR1C2, ALAS2, ALDH1A1, ALDH8A1, ANK1, APBA2, APOC1, APOC2, APOE, ARHGAP27, ARL13B, ARMCX2, ARTN, ATCAY, ATP6V0A4, ATP9A, AZU1, B4GALNT3, BCO2, BEND4, BEND7, BEST2, BEX1, BEX2, BEX5, BLNK, BTNL8, C18orf32, C3AR1, C4A, CA1, CA2, CABP5, CALN1, CCDC158, CCDC88B, CCS, CD14, CD151, CD33, CD36, CD47, CD63, CD99, CDC123, CDC42BPA, CDH1, CDH12, CDH17, CEACAM3, CEL, CENPV, CFAP119, CFP, CHMP4C, CHRDL1, CIMIP1, CLC, CLGN, CLU, CNGA3, CNRIP1, CNST, COL23A1, COL5A1, COL9A3, COPE, COX6A1, CPB1, CPNE5, CPT1B, CRHBP, CSTA, CTAG1A, CTAG1B, CTNND1, CTSA, CTSC, CYP2J2, CYYR1, DAD1, DBI, DCANP1, DENND6B, DLK1, DNTT, DPPA4, DRD1, DSE, DSPP, DUOX1, ELANE, ELOVL7, EMCN, EOMES, EPB41L3, EPB42, EPPK1, EREG, ESYT2, FAM133A, FAM13C, FAM178B, FAM47A, FCRL5, FDCSP, FGF16, FGFR3, FGR, FHL2, FLACC1, FOXA2, FOXA3, FOXO1, FREM1, FSTL1, FUCA2, FUT4, FXYD6, GAD1, GAS2L1, GATA3, GATA6, GJB6, GLOD4, GMPR, GNLY, GPN3, GPR174, GPRASP1, GRB10, GRPR, GRTP1, GZMH, H2BC5, H3C4, HAT1, HBA1, HBA2, HBB, HBD, HBG1, HBG2, HBQ1, HCRTR1, HDC, HEG1, HES6, HLF, HMGA2, IFI44, IFNA1, IGSF10, IL1RAP, IL2RB, INSRR, IPMK, ITGA2B, ITGAX, KCNH2, KEL, KHDC4, KIF17, KIF2B, KIF4A, KIR3DS1, KLHL32, KRT14, KRT19, KRTCAP3, LAMP2, LAMTOR4, LAT, LCN2, LDB1, LDOC1, LILRA4, LIMCH1, LPXN, LRCH2, LRRN1, LTBP1, LYZ, MAB21L1, MAGEA12, MAMDC2, MAMDC4, MARCHF11, MARVELD2, MBL2, MECOM, MEF2A, MGST1, MICOS13, MICU3, MLF1, MLLT3, MMP20, MOB1A, MORC3, MPDZ, MPO, MRPL18, MRPL27, MS4A3, MSN, MSS51, MYCT1, MYF5, MYH10, NAALAD2, NABP1, NAP1L3, NECAB1, NFIA, NICOL1, NIT2, NKAIN2, NMU, NPFF, NPW, NR4A2, NRIP1, NRROS, NSUN7, NUDCD1, NUDT11, NUDT5, NXF3, OR8B2, ORMDL2, OSBPL5, OSR1, PARP8, PBX1, PCDH9, PDE4B, PDLIM1, PDZD2, PF4, PFKP, PFN1, PGAP4, PIK3R6, PIP5K1B, PKLR, PLAG1, PLOD2, PLP2, PLS3, PLSCR4, PLXDC2, POU3F2, PPP1R14A, PRDX5, PRG2, PROM1, PRTN3, PSMB5, PTH2R, RAI2, RASSF4, RBP1, RBPMS2, RCBTB1, RGR, RGS18, RHOB, RIPOR3, RNASE2, RNASE3, RNASET2, RNF150, RNF182, RNF44, ROBO1, RYR3, SCG5, SCO1, SELENBP1, SERPINB11, SETBP1, SGSH, SH3BP4, SIT1, SLC4A3, SLC5A4, SNRPD3, SNX7, SPAG17, SPON2, SRP54, SST, ST6GALNAC1, STAT4, STEAP3, STX1B, SUCNR1, SVOPL, TAFA2, TAS1R2, TC2N, TCF21, TCIRG1, TGM2, THRB, TIAM2, TIGAR, TLCD4, TMEM200A, TMEM88, TRIB2, TRMT112, TRMT13, TTC23L, TUBB2A, TUSC1, UBASH3A, UBASH3B, UBXN10, UCK2, UCN, VENTX, VIP, VMP1, VPS9D1, WT1, XK, ZBTB12, ZBTB16, ZDHHC14, ZFC3H1, ZFP36, ZIM3, ZNF185, ZNF208, ZNF560, ZNF695, ZNF804A
Column: Table1.XLSX-TableS3-TableS3_Signature_Matrix_Composed_of_50_DEGs

Genes (585): AADACL2, ABCA7, ABCC6, ABHD3, ACER1, ACOX2, ACTA1, ADD2, ADGRG6, ADGRL4, ADK, ADRA2A, AGR2, AHSP, AKAP11, AKAP19, AKR1B10, AKR1C1, AKR1C2, ALAS2, ALDH1A1, ALDH8A1, ANK1, ANKRD6, ANKRD9, ANKS4B, APBA2, APOC1, APOC2, APOE, AQP7, AQP9, ARHGAP21, ARHGAP27, ARHGEF1, ARL13B, ARMCX2, ARTN, ASGR2, ATCAY, ATP1B2, ATP1B4, ATP6V0A4, ATP9A, AZU1, B4GALNT3, BCO2, BEND4, BEND7, BEST2, BEX1, BEX2, BEX5, BLNK, BLVRB, BSN, BTNL8, C18orf32, C1QTNF12, C3AR1, C3orf52, C4A, C8A, CA1, CA2, CABP5, CACFD1, CACNA2D3, CALN1, CATSPER3, CCDC158, CCDC88B, CCDC89, CCND1, CCS, CD14, CD151, CD33, CD36, CD40LG, CD47, CD63, CD99, CDC123, CDC14B, CDC42BPA, CDH1, CDH12, CDH17, CDKN1C, CEACAM3, CEL, CENPM, CENPV, CEP15, CFAP119, CFAP161, CFAP410, CFAP46, CFP, CHMP4C, CHRDL1, CIMIP1, CITED2, CLC, CLGN, CLRN3, CLU, CNGA3, CNRIP1, CNST, COL18A1, COL23A1, COL5A1, COL9A2, COL9A3, COPE, COX6A1, CPB1, CPNE5, CPT1B, CRHBP, CST2, CSTA, CTAG1A, CTAG1B, CTNND1, CTSA, CTSC, CTTN, CXorf65, CYP2J2, CYYR1, DAD1, DBI, DCANP1, DCD, DEFB125, DENND6B, DLK1, DMGDH, DMP1, DNTT, DPPA4, DPPA5, DRD1, DSE, DSG2, DSPP, DUOX1, DUOX2, DYNLT5, EEF1A1, EHBP1L1, ELANE, ELMO3, ELOVL7, EMCN, ENKD1, ENPP4, EOMES, EPB41L3, EPB42, EPPK1, EREG, ESYT2, FAM133A, FAM13C, FAM169A, FAM178B, FAM209B, FAM241B, FAM47A, FASTK, FBXO21, FBXO42, FCER1A, FCRL5, FDCSP, FGF10, FGF16, FGFR3, FGR, FHL2, FITM1, FJX1, FLACC1, FLG2, FNBP1L, FOXA2, FOXA3, FOXO1, FREM1, FRMD6, FSTL1, FTHL17, FUCA2, FUT4, FXYD6, GAD1, GAK, GAS2L1, GATA1, GATA2, GATA3, GATA6, GDI1, GJB6, GLOD4, GMPR, GNAI1, GNLY, GOLM1, GPN3, GPR174, GPRASP1, GPRASP2, GRB10, GRPR, GRTP1, GSDMB, GSTT1, GZMH, H2BC5, H3C4, HACD4, HAT1, HBA1, HBA2, HBB, HBD, HBG1, HBG2, HBM, HBQ1, HCRTR1, HDC, HEG1, HES6, HEXIM1, HFM1, HLF, HMGA2, HNRNPLL, HOOK1, HOPX, HYAL1, IFI44, IFNA1, IFNA5, IFNA8, IGSF10, IGSF6, IL12RB2, IL15, IL1RAP, IL2, IL2RB, INCENP, INSRR, IPMK, IRF3, IRF7, ISL2, ISLR2, ITGA2B, ITGAX, KCNE2, KCNH2, KCNN2, KEL, KHDC4, KIF17, KIF2B, KIF4A, KIR3DS1, KLF1, KLF5, KLHL3, KLHL32, KRT12, KRT14, KRT19, KRTAP4-11, KRTCAP3, LAG3, LAMP2, LAMTOR4, LAT, LCN2, LDB1, LDOC1, LGR5, LGR6, LILRA4, LIMCH1, LMBR1L, LPXN, LRBA, LRCH2, LRRN1, LTB4R2, LTBP1, LYZ, MAB21L1, MAG, MAGEA12, MAMDC2, MAMDC4, MANSC1, MAP7D2, MAPK8IP1, MARCHF11, MARVELD2, MBL2, MECOM, MEF2A, MFAP2, MGST1, MICAL2, MICOS13, MICU3, MIER2, MLF1, MLLT3, MMP20, MOB1A, MORC3, MPDZ, MPEG1, MPO, MPPED2, MRAP2, MRPL18, MRPL27, MS4A3, MSN, MSS51, MT4, MTNR1B, MTTP, MUC1, MYBL2, MYCT1, MYF5, MYH10, MYH2, MYH3, MYH4, MYH6, MYOM1, NAALAD2, NABP1, NAP1L2, NAP1L3, NECAB1, NEK8, NEURL4, NFIA, NICOL1, NIT2, NKAIN2, NLRP6, NMU, NNAT, NOG, NOSIP, NPFF, NPR3, NPW, NR4A2, NRIP1, NRROS, NSUN7, NUDCD1, NUDT11, NUDT5, NXF3, OPTN, OR2M4, OR5J2, OR5K1, OR8B2, OR8G1, ORMDL2, OSBPL5, OSR1, PARP8, PBX1, PC, PCDH9, PCSK1, PDE4B, PDLIM1, PDZD2, PEX39, PF4, PFKP, PFN1, PFN2, PGAP4, PIK3R6, PILRB, PIP5K1B, PKLR, PLAG1, PLCL2, PLOD2, PLP2, PLPP2, PLS3, PLSCR4, PLXDC2, PMFBP1, PMP22, PNMT, POU3F2, POU6F2, PPP1R14A, PPP4R2, PRDX5, PRG2, PROM1, PRTN3, PRXL2A, PSIP1, PSMB5, PTGER1, PTH2R, PTPN6, PTPRM, QSOX1, RAB4B, RADX, RAI2, RAP2C, RAPGEF2, RARRES1, RASSF4, RBP1, RBPMS, RBPMS2, RCBTB1, RETNLB, RGR, RGS18, RHOB, RIN2, RIPOR3, RNASE2, RNASE3, RNASET2, RNF150, RNF182, RNF44, ROBO1, ROR1, RPTN, RXRG, RYR1, RYR3, S100A9, SAA1, SAC3D1, SAFB2, SAMD4A, SCARA5, SCG5, SCGB2A1, SCO1, SCRN1, SEC31B, SELENBP1, SERPINB11, SERPINE2, SESN3, SETBP1, SGSH, SH2D2A, SH3BP4, SIN3B, SIRPG, SIRT7, SIT1, SIX4, SLC10A4, SLC16A14, SLC22A1, SLC22A2, SLC22A23, SLC26A1, SLC2A10, SLC4A2, SLC4A3, SLC5A4, SLC7A10, SLC8A3, SLCO6A1, SNRPD3, SNX7, SOX4, SPAG17, SPOCK1, SPON2, SPTSSB, SRP54, SST, ST6GALNAC1, STAT4, STEAP3, STX1B, SUCNR1, SVOPL, SYNGR3, TAF1C, TAFA2, TAOK3, TAS1R2, TBCB, TBK1, TBX19, TBX20, TC2N, TCF21, TCIRG1, TF, TFB2M, TGM2, THRB, TIAM2, TIGAR, TIMP4, TJP2, TLCD4, TMEM132B, TMEM200A, TMEM88, TNC, TRIB2, TRMT112, TRMT13, TSHZ2, TSPYL1, TSPYL5, TST, TTC23L, TUBB2A, TUSC1, UBASH3A, UBASH3B, UBL3, UBL5, UBXN10, UCK2, UCN, ULBP1, ULK1, UQCC3, USP20, VENTX, VIP, VMP1, VPS9D1, VWDE, WNT11, WNT7B, WT1, XCR1, XK, ZBTB12, ZBTB16, ZBTB21, ZDHHC14, ZFC3H1, ZFP36, ZIM3, ZNF12, ZNF185, ZNF208, ZNF479, ZNF560, ZNF695, ZNF713, ZNF804A, ZNRF4
Column: Table1.XLSX-TableS4-TableS4_Signature_Matrix_Composed_of_100_DEGs

Paper: PMC10958127
